Paper: PMC12582814
Gene lists read by software from the paper's tables and supplementary files (Rummagene). Names were converted to human gene symbols, whatever the organism studied; row order is not kept.

Column: medi-104-e45621.nxml-Table_1-Targets
Genes (27): ALB, CASP3, CASP8, CAT, CCL2, CCND1, CTNNB1, CXCL8, EGF, EGFR, ESR1, FN1, FOS, HIF1A, IL10, IL1B, IL6, JUN, MMP9, MYC, PPARA, PPARG, PTGS2, STAT3, TNF, TP53, VEGFA
